Gene lists read by software from the paper's tables and supplementary files (Rummagene). Names were converted to human gene symbols, whatever the organism studied; row order is not kept.

Genes (9): BAG6, C2, C3, C4A, C5, C6orf47, GPANK1, ID1, PRB3
Column: elife-100570-supp1.docx-1-SAMPLE

Paper: PMC11879113
